Gene lists read by software from the paper's tables and supplementary files (Rummagene). Names were converted to human gene symbols, whatever the organism studied; row order is not kept.

Genes (134): AGL, ALG1, ALG10, ALG13, ALG2, ALG6, ALG8, ALG9, B3GALT6, B3GAT3, B3GLCT, B4GALT1, B4GALT3, B4GALT4, B4GALT5, B4GAT1, C1GALT1, CALR, CANX, CERCAM, CHPF2, CHST13, CHST14, CHST5, CHST6, CHSY1, CHSY3, COLGALT1, COLGALT2, CRPPA, DNAJB11, DNAJC10, DPM1, DPM3, DPY19L3, EDEM2, ENGASE, EOGT, ERLEC1, ERO1A, EXT1, EXT2, EXTL2, FAM20B, FKTN, FUT8, GALNT1, GALNT13, GALNT2, GALNT3, GALNT4, GALNT5, GALNT6, GALNT7, GANAB, GBA2, GCNT1, GCNT3, GLB1L3, GLCE, GLT8D1, GNPTAB, GNPTG, GXYLT1, GYG1, GYS1, GYS2, HEXA, HEXB, HS2ST1, HS3ST1, HS6ST1, HS6ST2, HSP90B1, HSPA5, HYOU1, KLB, LYZ, MAN1A1, MAN1A2, MAN1B1, MANEA, MGAT1, MGAT2, MGAT4A, MGAT4B, MGAT5, MOGS, MYORG, NAGPA, NDST1, NEU2, OGA, OGT, OS9, P4HB, PDIA3, PDIA4, PDIA6, POFUT1, POFUT2, POGLUT1, POGLUT2, POGLUT3, PPIB, PRKCSH, PYGB, PYGL, PYGM, RTF2, ST3GAL1, ST3GAL4, ST3GAL5, ST3GAL6, ST6GAL1, STT3A, STT3B, UGGT1, UGGT2, UGT1A1, UGT1A10, UGT1A3, UGT1A4, UGT1A5, UGT1A6, UGT1A7, UGT1A8, UGT1A9, UGT2A1, UGT2A3, UGT2B4, UGT2B7, XXYLT1, XYLT2
Column: 41467_2022_35172_MOESM9_ESM.xlsx-All_proteins-Gene_Symbol; 41467_2022_35172_MOESM9_ESM.xlsx-Glycan-related_genes-Gene_Symbol; 41467_2022_35172_MOESM9_ESM.xlsx-Glycan-related_genes-2-Gene_Symbol
Caption: are key factors affecting protein glycosylation. Thus, we then analyzed glycan-related enzymes. We quantify 1**6**  Supplementary Data 6

Paper: PMC9729625
